Gene lists read by software from the paper's tables and supplementary files (Rummagene). Names were converted to human gene symbols, whatever the organism studied; row order is not kept.

Genes (27): MCM6, EDAR, NAT2, KITLG, IRF4, SLC45A2, SLC24A5, SLC22A4, TCHH, MSTN, TPCN2, ACTN3, HERC2, OCA2, ATP2B4, EPAS1, TYR, TAS2R38, MC1R, ASIP, ABO, HDAC9, FTO, APBA2, SLC24A4, TYRP1, LCT
Column: 41467_2025_61601_MOESM3_ESM.xlsx-Supplementary_Data_22-Unnamed_1

Paper: PMC12254411
